Paper: PMC8501956
Source: Rummagene, which extracts columns of genes from supplementary tables. Genes are given as human symbols even where the study used another organism, and not in the table's order.

Column: gkab807.nxml--Protein
Caption: Since the first structure of FOX-DBD (FOXA3) determined in **1**  Determined FOX-DBD structuresFOXA2FOXA3FOXC2Foxd3 (mouse)FOXG1Foxk1 (mouse)FOXK1FOXM1FOXN1FOXN3FOXO1FOXO1/ETS1FOXO3FOXO4FOXP1FOXP2FOXP2/NFATFOXP3/NFATFOXP3
Genes (14): FOXO3 FOXP2 FOXN3 FOXM1 FOXK1 FOXP1 FOXC2 FOXA3 FOXA2 FOXO4 FOXN1 FOXP3 FOXO1 FOXG1
